Paper: PMC11485083
Source: Rummagene, which extracts columns of genes from supplementary tables. Genes are given as human symbols even where the study used another organism, and not in the table's order.

Column: ALZ-20-7281.nxml-TABLE_2-Genes
Genes (13): C9orf72 CCNF CHCHD10 ERBB4 FUS GRN MAPT OPTN PRKAR1B SIGMAR1 SQSTM1 TBK1 VCP

Column: ALZ-20-7281-s002.docx-2-Genes
Genes (23): CCNF CHMP2B CHRNA4 CHRNB4 CYLD DCTN1 DNAJC7 ERBB4 FUS GLT8D1 GRN HNRNPA1 MAPT MATR3 NEK1 OPTN SETX SIGMAR1 SQSTM1 TBK1 TIA1 TREM2 VCP
